Gene lists read by software from the paper's tables and supplementary files (Rummagene). Names were converted to human gene symbols, whatever the organism studied; row order is not kept.

Genes (26): ADK, CCN3, CCND1, CDKN1A, CDKN1B, EDN1, EDN2, EDN3, EDNRA, EDNRB, FGF9, GADD45A, IGF1, IGFBP5, IL15, IL18, KLF4, MRTFA, MYC, PDCD4, PTEN, SIRT1, SRF, TBX18, TBX2, TBX3
Column: fcvm-08-783872.nxml--Unnamed_0
Caption: Bio-Rad real-time PCR system. The primer sequences used in this study are exhibited in **Table 1**  List of primer sequences used for real time PCR in the studyRPLPOSRFSM α-actinCalponinSM MHCMyocardinKLF4SM22αMRTFAFGF9SIRT1Gata6TBX2TBX3TBX18EDN1EDN2EDN3EDNRAEDNRBCCND1c-MycADKCDKN1ACDKN1Bp53GADD45PTENc-FosIL-15IL-18PDCD4CCN3MyD88Thbs-1Cdh13Hif1αIGFBP5IGF1GSK3βCav1Ddx39b

Paper: PMC8810813
